Paper: PMC9772349 (part 1 of 5)
Gene lists read by software from the paper's tables and supplementary files (Rummagene). Names were converted to human gene symbols, whatever the organism studied; row order is not kept.

Column: 41467_2022_35388_MOESM11_ESM.xlsx-Gene_modules-id
Caption: Supplementary Dataset 9
Genes (1193): CBR1 DLG1 SETBP1 EMID1 CSF2RA ERC2 HNRNPU DAAM2 SLC35F1 RASGRF1 ASTN2 TNFRSF21 GPHN MAPK10 CDK17 ADAMTS6 ITGB2 ATG4C PRKN ZDHHC11B NCALD CHST8 OLFM2 SORT1 MDGA2 RALYL SPATA6 NAV3 MAGI2 RHBDL3 NEGR1 CCSER1 SGCZ PRRX1 RAB40B PLPPR1 NOL4 DENND3 CLASP1 ARHGAP31 BMP7 ZEB2 JAM3 BMPER ADAMTS9 SGCD AKT3 CSPG4 CIT MAPT LRRFIP1 LRCH1 MCTP1 SLC9A7 FHOD3 SDK1 LRRTM4 DNAJB4 FHIT EDIL3 PTPRE PRKCB CCDC88A NCKAP5 SMYD3 SIPA1L1 CRISPLD2 AMER2 TJP1 CALM1 KIF19 NFAT5 STXBP5 TVP23A SLC24A2 BCAN VIPR2 UGT8 PALLD CNTN5 FRMD4B TPCN2 TRIM38 NTRK2 APOD MAST4 ABLIM1 STAMBPL1 BAZ2B CADM2 RIMS2 BCHE NCAM2 MMP16 NCOA1 SEL1L3 SYN3 FAM110B CNTN2 MBNL1 ST13 MAP2 CSRNP3 RBFOX1 MYT1 HBS1L ADGRB3 ETV6 SYNJ2 FRMPD4 ARHGAP15 JPH4 PCDH15 TMEM132C NSF TMEM108 SLC8A1 NTN4 ARNT2 RIN3 ANO5 TNIK GFRA1 MYO6 CTDSPL FRMD4A HSPH1 PACS1 PCDH11X LRMDA CDC42BPA ADAM28 GPNMB TRIM9 SPP1 PALM2AKAP2 DNAJC6 LPGAT1 SYNE1 LRP1 CHST9 BRINP2 FAM149A APBB2 STXBP5L ELAVL4 HCK IL1RAPL1 ZNF462 TUSC3 POU6F2 BAG3 LPAR1 ARAP2 CYTH4 DSCAM SLC5A3 MSRA PCNX2 FMN1 ASIC4 ZDHHC21 CNTNAP4 MBD5 APLP1 ABCA8 EYA2 MTSS1 EPHB1 MYRF CHL1 ADARB2 FOLH1 TBXAS1 NTNG1 KCNQ3 LPP PSEN1 RNASE1 GPR176 COL18A1 ST6GALNAC3 NBPF19 ADCY8 LAMP2 RNF144B MAMLD1 PDZD2 PTPRC NTRK3 RBFOX2 FGFR1 NEU4 RPLP1 KHDRBS3 PITPNC1 ZMIZ1 CDH13 VWC2 CTNND2 SCN2A DPYSL2 ZNF385D H3-3B ANK3 ARHGAP32 IGSF11 BCR CA8 TMEM196 FMN2 GLRB KAT2B CABLES1 PTPRK NBPF14 CLMN SSBP2 SGIP1 HSP90AA1 NLGN4X SORBS1 TMEM235 MACF1 PLPP4 NPAS3 PPP2R2B GLUL TMEM132D CPE SAMD4A PYGO1 ICA1 WSCD1 GOLM1 LILRB1 MEF2C STMN2 PHACTR1 CDK14 PEX5L TPT1 KIRREL3 B2M SLC16A10 NELL2 ALK HSPA6 HSPE1 FXYD6 FRYL LIMS2 CSF1R FMNL3 CCP110 KIF13B DST AMZ1 SUSD1 DAPK1 HECW1 GPR37 HSP90AB1 MYO5A CRYAB DPY19L2 ASTN1 RAVER2 SH3GL3 STMN1 ELL2 PKP4 HSPA1A PDE1C ADGRA1 EPHA5 SOX5 MEGF11 NRCAM LIMD1 GHR KALRN MRTFB SLC2A13 IL1RAP USP31 SLC1A1 PAPPA SUSD4 MSI2 PICALM NT5DC3 PPA1 DLG2 PLAAT3 TTYH2 CNTN4 SVEP1 RAB31 CD22 ARHGAP23 GPC6 KCNIP4 FTL ITPKB LAMA4 LRRC7 NLGN1 FLRT2 LHFPL2 SORCS1 PTN SPARCL1 ME1 BLM C1QL1 HYDIN PRKAR1B GNAI1 RASAL2 FRY PLEKHA5 ABCA2 CSRP1 CCK DOCK7 SLCO3A1 AFAP1 ZMAT3 CADPS2 ARHGAP20 CACNA1A DOCK10 ZNF652 BIN1 TUBA1A CSPG5 PARP14 RUNX1T1 ECHDC2 SLC2A5 UNC5C PLCB4 PLEKHA2 ST8SIA1 ADAM10 PNISR KCNH5 PPP1R12A CACNA1D PRICKLE1 ATP1B2 GSN DNM1 WWOX TRAK1 RXRA CERS6 PRUNE2 UTRN CALM2 TLN2 RAPGEF5 ST18 QDPR VSNL1 MARCKS HAPLN2 STIP1 SH3TC1 AFAP1L2 CMIP PSD2 SLC1A2 CLDN11 RYR2 MAML2 RBMS3 TRPC3 TRERF1 PTBP2 DOCK4 SPTBN1 GNG12 GFAP TMTC4 MBNL2 ERC1 NAV2 DEF6 TLL1 ABCC4 ADAMTS18 CSMD3 ZFHX3 ATP8A1 ATP1B1 HSPB1 PDZRN4 DOK6 SLCO2B1 TMEM144 DOK5 TENM1 SOX4 LDLRAD3 EPHA6 ARHGAP26 GPR17 OSBPL3 SHISA6 NEO1 BEND7 SLAIN1 SGK3 PHLDA1 HIF3A PDE4D ARPP21 HSPA2 ATXN1 VSIG4 ELMO1 OPALIN INPP5D CAMTA1 SPRY4 DOCK9 KLHL7 SEMA4D SLC11A1 CLEC7A MARCKSL1 SLC35F3 DCLK2 MAP4K5 TMEM156 LINGO1 GNAO1 DISC1 PCDH7 POLR2F CMYA5 TLR2 ATP8A2 DAB1 SYT16 CTXND1 CADPS DPYD MARK1 EGFR TTC28 ST3GAL6 LUC7L3 ZDHHC14 PDE4DIP CCND2 EIF1 PCSK5 GRIN2B NETO1 GAS7 FERMT1 MAP7 TNFRSF1B SIK3 DMD FBXL7 USP34 SP100 MAG PRKAA2 PPP1R16B GABRB3 SELENOP SRPK2 DNAJB1 SPOCK3 OSBPL1A ZNF516 ZBTB20 CHST11 SCG3 PCSK6 SAMSN1 DCX KSR2 DDX17 ADCY1 ROBO2 HIBCH ARHGAP10 ZNF638 SLC39A11 LILRB4 ADIPOR2 CD84 WDFY3 GPR37L1 BRINP1 CD53 GRID1 SHISA9 PHLPP1 MS4A6A RHBDF2 GOLIM4 CACHD1 FKBP4 GNG2 RIC3 CARNS1 GABRB1 RYR3 ANKS1B ALPK1 TSPOAP1 NFASC PPP1R14A TRIM2 KLF12 CNTN1 ZSWIM6 RANBP17 DLGAP2 PIP5K1B NEDD4L STMN4 DLGAP4 C1QL2 PID1 GRIP1 ETV1 ATCAY RAPGEF4 CACNA1B REV3L TNR ATP2B1 IRF8 KIF6 GIPC2 WFDC1 AGBL4 RCSD1 SPRED1 CDH10 UNC5D LYN CNKSR2 DTNA TMTC2 CTNNA2 MAGI1 NRG3 ITPR2 TXNIP RIN2 NT5DC1 PXK MOG SRCIN1 SEC14L5 HSPA4L NALF1 HHIP FEZ1 CPOX HP1BP3 PRTG PRICKLE2 PTPN4 SALL3 IGSF9B SLC24A3 SLCO1A2 GRIN2A C1orf21 CSGALNACT1 CHORDC1 IQGAP1 DCC SEMA5A LRRC4C RNF220 CHI3L1 MATR3 KCND3 AKAP13 CA10 NRXN1 MPPED2 COL9A1 MYO16 ERBB4 MICAL3 NEBL SOX6 PDGFC MOB3B TMEM98 PCDH11Y ST6GAL1 PTGES3 COL4A5 RGS6 ZDHHC9 MVB12B EPS15 SGK1 SLC18B1 SYT1 SYT14 TANC2 CDKL1 ADAMTS17 PLCL1 TTLL7 RGS1 DEPTOR SCIN KHDRBS2 GUCY1A2 DGKG SOD1 TMEM178B TMEM100 CRACD SAMHD1 PTGDS OLR1 SDC3 NTN1 PLPPR5 ADGRL3 RNF175 ADGRG1 SCN9A THSD7A CLU ATP1A2 DNAJA1 ARHGEF6 GRAMD1B GALR1 PTK2 SEMA3E AMPH KLHL32 MERTK AGTPBP1 TNK2 PLEKHH2 SYNDIG1 IQCJ-SCHIP1 TRPM3 EPB41L2 CLASP2 TRPM2 OPHN1 GRIK1 TBC1D5 PAK3 P4HA1 LRFN2 PCLO DOCK8 NKAIN2 OLIG1 BEST3 ITGA2 RTN4 CNTNAP5 SH3RF3 PEAK1 PEBP1 MGLL DLGAP1 CACNA1C NELL1 PLXDC2 RETREG1 FARP1 NAALADL2 MYT1L PLSCR4 PPM1E PBX1 AMD1 NCAM1 CACNG4 CSMD2 MAP1B GAB1 DYSF RNF150 RAB3C LRRK2 AOPEP SNAP25 CRISPLD1 CELF2 SLC4A10 GRIA2 CPNE5 SLITRK3 PCDH9 RPS27 C3orf70 ABHD17B COL11A1 FAT3 RPL10 RGS7BP PAM TECPR2 ENOX1 SULF2 VCAN GOLGA8B B3GAT2 LDB3 NETO2 CNTN3 NMUR2 GLT1D1 YPEL2 SLC38A1 GRM3 IKZF1 RPS6KA2 MKLN1 RTCA ARHGEF26 OPCML SCN3A PPP1R14C ITGA8 DOCK3 SLC12A2 XKR6 GALNT13 MGAT4C NMNAT2 RAB27B NOVA1 ATP2B4 TEK LAMA2 CACNA2D3 MYCBP2 FUT8 PDE1A NECAB1 CAMSAP2 ELMOD1 ANLN DNAJB6 ADRA1A RNF180 EIF4G3 PLCE1 TMEFF2 TACC2 MPZL1 AHCYL2 RREB1 RIMS1 XYLT1 SYK BRINP3 SLIT1 SLC44A5 CHD9 XPO1 ICA1L GOLGA8A ANK2 LSS SLC48A1 SLC6A15 ANKIB1 SSH2 DZIP1 TENM2 RASGRF2 ALDH1L1 CRMP1 OLFM1 CSF3R XKR4 PLP1 PXDN TLE4 EFNA5 SPRED2 OTUD7A SMAD3 KCTD16 CDH19 KAZN CPQ NT5E GLCCI1 AKAP6 BLNK PIEZO2 ASCL1 TMEM163 KIF26B CNTNAP2 SLC38A2 DSCAML1 ARHGAP24 SYN2 CDK19 GRIA4 NAALAD2 PTPN13 GAD1 DIP2C HIPK2 COL6A3 ESRRG IL13RA1 SFMBT2 FER PRKG2 ASPH CACNB2 FNBP1 COPG2 ARHGAP21 PTPRG MMD2 CPEB4 TMEM63A NOS1 GRM5 PREX1 DPYSL3 BASP1 ATP2C2 HS6ST3 LIMCH1 BTBD9 CACYBP CAMK1D GNAS ST6GAL2 ABCA6 TAFA2 ATP8B4 HSPD1 MAL CREB5 SH3TC2 HAP1 RPS17 DNM3 NPAS2 MAGI3 SHTN1 KCNH8 SERPINE2 SLC25A13 NRGN CA2 ANTXR1 TPPP GRID2 TENM4 LRFN5 PRKAG2 ETV5 CDH4 OSBPL6 RBM47 KCNAB1 SOX13 DPY19L3 DPYSL5 NUP42 KCNQ2 RYBP PDE8A ABCC8 KLHL6 PDE7B ERMN PTPRN2 R3HDM1 ZNF804A PRKCE CD9 CALCRL TNS3 TSPAN5 EEF2K JAZF1 ZDHHC20 ASAP1 GRIK3 AHSA1 MAN2A1 TSHZ1 NRXN3 PDGFRA GRAMD1C KCNQ5 THRB RUBCNL PLCB1 SNAP91 ADAMTSL3 APCDD1 HSPA1B PIP4K2A UST FYB1 DIAPH2 EXOC6B ZFYVE16 NOTCH2 RFX3 ZNF536 ENPP2 ITM2A DDX5 PARVG NXPH1 SLC6A1 CCDC50 TSPAN7 CDH18 LRP1B SPIDR EPN2 TTC6 ATRNL1 PALD1 PTPRZ1 HCLS1 PARP8 LRRC63 FAM124A ANO4 GLDN TMPRSS5 KMT2C NKX6-2 ADGRV1 NEXMIF VRK2 FGFR2 MTHFD1L TNRC6A NBEA NRG2 TCF12 SORCS2 IGSF21 PLXNA4 USP43 VPS13A TMEM165 MBP CHST15 KCNT2 USP24 ARHGAP25 AKAP12 TAFA1 PHLDB1 ZNF708 FGF14 GNPTAB GSAP HECW2 LARGE1 GLDC RGS7 CASK SGMS1 TSC22D1 FXR1 CSMD1 TRIB2 COL20A1 GPM6B DLC1 ATP13A4 PPM1H ARHGAP6 TRIO ARHGEF4 NEFL ZEB1 TTC3 CPEB3 STK33 ABHD2 ANO6 B3GNT7 UPP2 RALGPS2 FMNL2 RPS28 LCP2 DIP2B PLXNA2 AK5 ENOSF1 MAP3K1 ITGAX PKNOX2 NTM PTP4A2 RGL1 MAP4K4 BMPR2 CDH20 KCND2 SLC5A11 CLDND1 TNFRSF13C B4GALT6 LRRC1 GRIA1 CTNNA3 FRMD5 KDM6A SOS1 KCNIP1 ST8SIA4 QKI UBC PDE3B TF PTPRD MID1IP1 NSG2 GRIK2 RBMS1 ANKRD20A1 EVI2A GSG1L LHFPL6 KCNMB4 ABI1 ADCY2 PLEKHH1 RAMP1 PRKCA LSAMP NKAIN3 NRXN2 ITGA9 PLPPR4 KCNJ2 STK32A PRKD1 KIF1B SAT1 RNASET2 HS6ST2 DPP6 ASIC2 NCKAP1L PRKG1 FAM107B MTUS1 CX3CR1 FGD2 SORCS3 GRIK4 CNDP1 IGF2R SLC44A1 ABR RGS10 ILDR2 PARD3 LDLRAD4 PTMA PDE4B DCLK1 FKBP5 CNP MTSS2 LRRN2 LRP2 UNC79 PSD3 DPP10 GRM7 SORL1 TMEM132B RORA SPOCK1 CHN1 SEMA5B MED12L TOX HS3ST1 NCOA7 ZNF423 PPFIA2 SCN1A SNX7 RGCC SYT17 PTPRO RERE SMARCA2 UNC80 DGKB CD86 MAP3K5 NHSL1 NKAIN4 GPRC5B ENOX2 KIAA1217 LMO3 SORBS2 MAGED4 ARHGAP42 FABP7 ZFPM2 LANCL1 KCNMA1 AFF3 GPM6A HFM1 PTGFRN SLC8A3 PTPRM CACNG2 CERCAM MOBP PLAAT1 ERBIN TUB AGAP1 ADGRB1 APBB1IP AUTS2 TACC1 GPC5 GRIA3 OTULINL PPP3CA ATP2B2 SMOC1 ZC3HAV1 MCF2L2 FCHSD2 MYO1E ACTN2 DGKI TSHZ3 MYO1D RIT2 OXR1 DENND1B PTPRT MACROD2 IGF1R FAM13A SEZ6L C10orf90 FGF12 KIAA1549 SNTG1 FBXL17 PLD1 SHC3 HNRNPA2B1 CD55 EFHD1 BABAM2 CDK18 NDRG1 SRGAP3 LUZP2 PLEKHA6 SCD NR3C2 DOCK5 PAPOLA ANKRD18A

Column: 41467_2022_35388_MOESM6_ESM.xlsx-Blue_OL_bnet_LISA-Transcription_Factor
Caption: only that cell type’s DEGs and gene members from the correlated WGCNA module (Fig. **4**)  Supplementary Dataset 4
Genes (518): RFX1 SMAD3 SMC3 FOXL2 MAX AHR BMAL1 CHD2 DPPA2 ZFP42 SRSF2 TDG SUMO1 CREB1 SMAD2 ATF2 MAFF PTF1A TEAD2 H2AZ1 STAT2 HIRA KDM5A MYO1C BMI1 PRDM14 NANOG MBD2 ZNF335 PRDM9 CHD1 SOX10 MBD1 RAG1 SOX9 GRHL3 DAXX SIRT6 CLOCK NR0B1 SOX11 HNRNPL MTOR ESRRB JARID2 SOX3 MYOG ATF4 FOXD3 GFI1B NFIL3 BRD2 OGT RUVBL1 ELK3 KDM6A CTR9 NPAS2 NCOA1 NPAS4 PHF19 JUNB GLI1 SMC5 KLF3 MAZ HEY1 KAT5 HAND1 NCOA3 HDAC1 JUN DDIT3 ARID3A SOX4 KDM4B PER1 SETDB1 SUV39H2 FOXP3 RELA RCOR1 NFYA ERF CHD8 ZFP57 EBF1 PDX1 CBFB BRD3 MAPK8 NELFB BACH2 HOPX NKX3-2 SOX6 ASH2L MEIS1 ATOH1 NKX2-1 HOXB4 ZKSCAN1 TBP SLC5A5 FOXK1 POLR3A UBTF NOTCH1 MED1 TBX19 SP1 ZMIZ1 CLEC4F CREBBP PARP14 SCML2 CDK8 MEN1 NELFA KDM4A MED23 NUCKS1 RAP1A ERG GTF2A1 BRCA1 CRY2 HNF4A ELK4 MTA2 IKZF2 TGIF2 EP400 ETV2 SIN3A STAT5A GATA1 REL SPIB SOX17 NFIB ZFPM1 HELLS NCOR2 CTNNB1 SRSF1 TFE3 BAZ1A MSX1 PRDM4 NLRP3 MYB ELF1 BATF3 BATF IRF7 TBX21 SOX2 SUPT5H KMT2C ACTB SATB2 OVOL2 RORC IKZF1 NIPBL FGFR1 GLI3 RYBP REST E2F1 KAT2B HDAC3 SIRT1 CTCFL AUTS2 MLLT3 MCRS1 STAG2 ATF7 PITX1 DPY30 MAFK GSK3B AFF4 EHF FOS SREBF1 TAL1 CRX TEAD4 MYOD1 NR6A1 SMC1A ZFX LHX2 JMJD6 FOXO1 PER2 GRHL2 PAX6 DMRTB1 KANSL3 NR5A2 PPARGC1A NCOA2 BCL3 NFIC RAD21 INSM1 TBX20 PAXIP1 TAF1 KLF4 MECP2 TOP2A HIF1A SUPT6H IRF4 RFX3 ATRX ZNF322 ETS2 GRIP1 KDM2A BRWD1 CHRM2 JUND SFMBT1 FLI1 KDM3A CBX2 PBX1 RXRA HMGA2 TAF9B ZNF143 HOXA9 REPIN1 HSF2 ZNF384 AICDA SATB1 OTX2 NR1D2 PWP1 PRDM5 RFX5 HRAS YAP1 ZC3H11A TFCP2 LDB1 STAT5B DNMT3L AURKB CBX5 GABPA STAT1 RFX2 HEXIM1 HEY2 TMPRSS4 KDM2B SMAD1 STAT3 TBXT GATA6 ZIC2 RUNX1 CEBPA DDX5 NR3C1 IRF3 TCF7L1 NRF1 MEF2D ASCL1 RXRG ELL2 CBX7 ATF7IP GATA2 ASCL2 VDR MBD3 CDX2 POU3F2 TRIM63 CTCF MITF EZH2 ETV6 BCL6 TCF7 HSF1 NKX2-5 KLF15 IKZF3 RBFOX2 SRC LHX3 KMT2B GATA3 KDM5C RBBP5 MBD4 H2AX PAX7 LBR MEF2C EGR2 BCL11A DNMT3B FOXO3 MRTFB RNF2 EPOP CXXC1 RB1 PRDM16 MZF1 HDAC2 HOXC9 EHMT2 POU3F1 INO80 SIN3B SMAD4 MXI1 SPNS1 TOP2B TFAP2C MYC THAP11 GPS2 FEZF2 POLR3D TAF3 RELB LYL1 CBX3 MEF2A NLRC5 CSTF3 MAFA THRB CEBPB ETS1 AFF3 ELF5 SUMO2 USF2 ISL1 SS18 EED CLK1 NSL1 PHOX2A BAZ1B TGIF1 MSL2 CEBPG NFE2 PHC1 POU5F1 DNMT3A MED12 SUV39H1 LUZP1 KDM5B PAX5 NFATC2 YY1 KLF1 THRA ESRRA STAT4 TNNI2 ATF3 RUNX3 NFATC1 IRF1 TFAP2A NKX3-1 DMC1 PSMB1 SIX2 POU3F3 ESR1 USP16 GFI1 EGR1 DICER1 STAG1 NFE2L2 TRIM28 MYBL1 NR1H2 GATA4 RFX6 SMARCC2 KDM4D H1-3 NR0B2 BARX1 FOXA1 POLR2B FOXA2 TCF12 USF1 NBN AR ZBTB17 KAT8 PARP1 MTF2 POU2F1 H3-3B CAPG NEUROD1 MYCN NR2F2 RBPJL TP53 GTF2E2 NELFE HNF1B NR4A1 TET1 DZIP3 ONECUT1 TCF4 E2F4 SMARCA4 KMT2A E4F1 TRIM33 CHD7 MRTFA PAX3 E2F3 NFYC TAF7L MAF TNFSF11 BRD4 RUNX2 TBX5 ASH1L NKX6-1 ING1 CUX2 RORA WT1 NFYB SPI1 SMARCA5 CDK9 NEUROD2 SIX4 EZH1 UTF1 KLF5 ERCC3 MYF5 TEC CDK7 SRF ARID1A H1-0 TET3 AEBP2 TBX3 PPARA SUZ12 KDM6B STAT6 RARA ELK1 EOMES TWIST1 RAD23B IRF8 SMCHD1 NCOR1 FOSL2 RAG2 PKNOX1 GTF2F1 KDM4C POLR3GL HCFC1 RBPJ GTF2B ELL3 MSL1 PHF20 OLIG2 PPARG TET2 WDR5 ELL KDM1A RARG RAD51 LMO2 POLR3G ZIC3 CRY1 FOSB NCAPD3 NR1D1 CBX8 PRDM1 DMRT1 CHD4 BHLHE40

Column: 41467_2022_35388_MOESM9_ESM.xlsx-cluster_markers-gene_id; 41467_2022_35388_MOESM9_ESM.xlsx-cluster_markers-gene_short_name
Caption: We next performed unbiased sub-clustering of OL and OPC nuclei and identified **7**  Supplementary Dataset 7
Genes (481): TJP1 CCK RPS15 APLP1 RPS28 PDE1C NCKAP5 RGS10 SH3RF3 COL4A5 SOD1 RIMS2 DCC C10orf90 KLHL32 MMP16 SORL1 DLG2 SHTN1 MAP2 FGFR2 PDZD2 VRK2 CLDND1 USP53 FBXL7 QKI ANK3 DAB1 SORT1 HCLS1 MGAT4A FNBP1 TRPM2 PRRG3 MIS18BP1 CTNNA3 PLCL1 SRGAP2B CSF3R ATP1B1 PSAP CBR1 SLC2A5 ADAMTS17 MICAL3 PCDH15 RPL41 SMOC1 CREB5 GRM5 TMEM132D FOLH1 APOD DST NLGN1 SEMA5A ZNF644 LSAMP COXFA4 GPM6B STK32A RPL10 DIP2B ATP13A4 FAM107B GRM3 NALF1 RCSD1 HHIP BEX3 LRRTM4 PXK ABR ERBIN SLC24A3 CNTNAP2 CLMN DOCK8 CDK19 CHL1 XKR4 CNTNAP4 LUZP2 TECPR2 POLR2F NEO1 AMER2 FRMD4B TMEM132B SCIN KIF1B CADM2 RORA RUNX1 TLR2 KCNIP4 UGT8 PALD1 PPM1H MTSS2 CTSS ENPP2 HS3ST4 CLEC7A UNC5C PLCB1 STMN1 NCAM2 NFASC DENND3 LPCAT2 LAPTM5 PALM2AKAP2 ASTN1 RHBDF2 OAZ1 MT2A DSCAM DPP10 MAN2A1 FXR1 RPS2 CLASP2 NKAIN2 RPL21 NCK2 TUBA1A HSP90AA1 ARHGAP25 SLC44A1 CALM2 MAP4K5 HNRNPH1 IGSF11 CYFIP1 MAP4K4 KDM6A RPL11 PTPRZ1 ALDOA RPL34 CD74 SNTG1 SPOCK3 IL13RA1 ARHGAP26 MAPT LRRK1 RPS27 LRCH1 MYT1 LRP1B PLEKHH1 MS4A6A NLGN4X RPLP2 NTNG1 CHST11 PICALM CNTNAP5 YWHAH CST3 ARHGAP21 FGF14 AOPEP GPM6A RAPGEF4 SOX6 LPGAT1 SNAP25 RAPGEF5 NCOA7 ST6GALNAC3 GRM7 ZFPM2 MYO1F GRID1 CLU CA10 COX5B CFL1 ITM2B LPAR1 SIK3 RPS19 TOX MYO6 CALM1 CD53 TNR DPP6 MVB12B GSG1L DYNLL1 PON2 RGS7 ANLN DPYD MARCHF1 KAZN RGCC PTBP2 C1orf21 YPEL3 DLG1 FGD4 NKAIN3 ERBB4 SGK3 NXPH1 ARHGAP15 GAB1 CRYAB RPLP1 SNX30 ACTB TMSB10 KCNT2 RYBP BMP2K MSR1 ABCC4 SEZ6L ATRNL1 PIP4K2A SFMBT2 SPP1 UCHL1 TMEM156 NRXN1 GPC6 SLC35F1 VCAN CNTN3 MBNL2 CD86 SLC24A2 RPL23A NRCAM PTPRC CSMD1 RPS17 SH3TC1 PDGFRA ELMO1 FMN1 POU6F2 PTPRD EIF1 SELENOW SYK RPL7 HS6ST3 RIN3 NRG3 SRPK2 CTNNA2 NCKAP1L HNRNPL HCK PSEN1 SLC11A1 RPL15 SRP14 HIPK2 MAGI2 TRIM2 PCDH7 MPPED2 PDE4B CCDC88A PEX5L PHLDB1 EXOC6B MEGF11 ABHD17B IQGAP1 ATP8A1 GRID2 GRIK2 OPHN1 RREB1 COX6A1 CDC42BPA ATP8B4 KHDRBS3 FTL EPS15 AUTS2 KCNH8 ANK2 CNP CPQ UNC80 SOX5 ST18 AKAP13 DGKG FOXP2 SPOCK1 ITGB2 MOBP IRF8 PRUNE2 PTPRK EEF1A1 OPALIN ZEB2 DOCK10 ITCH INPP5D SLC39A11 LYN SRGN SLCO2B1 PARD3 DNM3 GLUL ALPK1 AKAP6 RUNX2 CDK14 LRRC4C AGTPBP1 RUBCNL HSPA8 PDE8A CCDC50 BLNK AFAP1L2 FRMD5 SAMSN1 SMAP2 MAP7 MEF2C QDPR CSF2RA APBB1IP TNFRSF1B NEBL UBC FAM149A SH3GL3 LSS UST ENOSF1 PPP2R2B SORCS1 RPL13A RPS14 OTUD7A CKB RPL13 BRINP3 TGFBR2 CLDN11 IL1RAPL1 OPCML SLCO1A2 CTSB TMSB4X FMNL2 CACNA1A MDGA2 KIRREL3 ZNF708 MBP FYB1 NRGN RPS25 RNASET2 RPL31 ARAP2 LIMCH1 ARHGAP24 ZNF536 KIAA1217 PTGDS SP100 ADAM28 SKAP2 ST6GAL1 MERTK SHISA9 CX3CR1 IRAK3 PTMA KCNMB4 DLGAP1 AOAH TCF12 HSP90AB1 XYLT1 SEPTIN7 GNAO1 PEBP1 DOCK5 PHLPP1 RPL28 KLF12 C2orf68 SERF2 COX4I1 NDRG2 RBM47 IPCEF1 FRYL ENOX1 PLP1 MTUS1 TTLL7 GALNT13 NTRK3 IKZF1 PCDH9 RNF220 VAV1 TMEM132C ZNF638 ABCA8 ARHGAP42 CNTN1 KCND2 PTPRT RPL3 PRRX1 RPL32 HIF3A MOG ADGRB3 NOL4 CSF1R ITGAX C3 TMEM165 ZEB1 PDE1A ARHGAP23 TMEM144 TPI1 TBXAS1 WDPCP NFATC2 TAFA1 FGF12 PTPRG NRXN3 LAMA2 DNAJC6 PDZRN4 GRIK1 MARCKSL1 EDIL3 CSMD3 HECW1 DIP2C FUT8 SPTBN1 IGF2R VAMP2 ALOX5 TMTC2 HFM1 STXBP5L SORCS3 COL6A3 TSC22D4 TF ST8SIA4 TBC1D5 ADGRL3 ADIPOR2 PID1 RTN4 FGD2 FLRT2 DLEU7 PTK2 COL11A1 ARPP21

Column: 41467_2022_35388_MOESM10_ESM.xlsx-Venn_OL-Increased
Caption: anatomic regions is shown in Venn diagrams for OLs (Fig. 6a and Supplementary Data **8**)  Supplementary Dataset 8
Genes (450): PRR16 ARAP1 ABCG1 KLHL17 TPRN CBLL1 IL17RA ZNF778 EIF2B3 TMC5 REXO1 N4BP1 EFL1 PIGT TSC22D3 DNA2 ASIC2 CBS MIDEAS TPM2 PRIM2 CIT METTL6 ZNF335 ALG12 PNPLA6 CGGBP1 ZNF146 FRY TAFA2 ARPP21 KLHL9 SERPINB6 NABP1 RMND1 EFHB PCLO CA2 ARF4 ZNF680 TWSG1 HELZ PEX1 PCNT NOP56 E2F5 SLC25A32 SMG7 LRP4 ST3GAL6 NDUFAF7 ATIC KIF13B ZNF251 ZFYVE9 LYRM4 CNKSR2 ATP8B2 LPL NSD2 OSGIN1 TXNRD1 KAT2B PMM2 KCNQ5 NQO1 RASD1 CCDC13 CEP68 GNB3 STAU1 ST6GALNAC5 KAZN MCTP1 TMEM106A PTCH1 SLC4A10 HECW1 SRRM3 CCNYL1 QDPR KCND2 POMT2 NETO1 ZC3H10 GPR75 HOOK2 PRICKLE1 ANKRD30BL PSAT1 MLLT3 ZNF490 SLC43A1 ZNF626 SPTBN4 CLMN NFIA SIRT2 HAVCR2 DNMT1 GRM1 PHF1 CSMD1 MSANTD4 SCAMP2 GTF3A PAIP1 GPN2 NXF1 SLC6A4 GMEB1 TRRAP ITPR2 AGAP1 DVL2 RIPK1 GRID2 TTC13 GRIK2 STARD13 CUX2 PTPRT RAB9A TCF12 UNC80 E2F4 IKZF2 ATG4C CNTN5 ASB14 ACAA1 RALYL MEIOC DLST HS3ST4 SLC24A3 NDST3 KAT6B SPTBN5 ITFG2 H4C14 SH3D19 PDZD2 ZBTB37 GNRH1 STIM1 FBXL17 ZNF230 STKLD1 SBNO2 PBRM1 EIF4B IGF1R ENAH SLC60A2 RNF103 METTL16 PMPCB ADAMTS17 PCDH7 GPR108 RIDA CCDC93 SPRED2 ZSWIM5 FZD9 PRKAG2 ZNF17 CTPS1 SEC24A TSR1 KTN1 PDPK1 MLIP RAB3IL1 ZNF365 SMNDC1 SLC52A1 IQCK EML6 ATF6B GCN1 ST3GAL2 UNC13D UIMC1 GALNT17 GTF2E2 TRIM8 UNC45A ZNF329 CACNB4 RUNDC3B KIAA1549L REST LRRTM4 LAT2 FAR2 ADGRL2 THAP2 SLC35F5 PEX5L ACAT1 KCTD6 GPRC5B CERS5 MTUS2 ADAMTSL3 NFE2L2 TMEM108 TRIM65 TAFA1 SORCS1 SMC6 LDB2 ZNF586 VPS13A NRG1 KIAA1217 CLN5 FIGN PILRA DNAJC28 TCF4 ZDHHC17 DGKB QRICH2 RAPGEF4 ENTREP2 PHLPP1 NCAM1 ARMC7 PKNOX1 WHAMM VEZF1 TMEM131L SOCS6 LAMP2 RIT1 PTMA NPAS2 ACAP3 PPP1R8 SNX14 POP1 PPP3CA ZNF639 UFD1 SLC5A6 DGCR2 CRHR2 OTUD7B YAE1 RPL13 RYR2 FYTTD1 ENTR1 GRM5 TMTC2 MSL2 KBTBD8 TMEM132D CDH18 HTRA1 IRAK2 JAK2 ZNF565 RIMS2 SLC17A5 METTL25B GALNTL6 CCDC121 FAM216A LGALS3 XRRA1 CLVS1 P2RX7 TTYH2 KLF5 CYTH3 CLOCK MCPH1 NDRG2 TDRD6 DENND4B AP3B1 SLC39A6 RNF145 WDR37 LINGO2 DAPK1 HS6ST3 YIPF4 APOE ETV5 NR6A1 PDE6D CLCN4 FCHSD2 RBFOX1 CACNG7 MMP16 CNTNAP3B PRDM15 MAML2 RAB3IP EIF1 FANCC TMEM181 DUSP1 DENND11 ABL1 GABRG3 ZBTB46 PEX6 ATAD3B ZNF260 PICALM RGS20 GDF11 SPIN3 RCC2 ZNF224 DNAH14 CDC42SE2 ZNF770 ZNF561 MYH11 TMIGD3 PSME4 ZNF771 UNC5D TMEM106C SGK1 BICDL1 TNIK MAPKAPK5 NAAA NOB1 FOXO4 ZNF181 VCP INTS7 MYRFL PPP1R21 TRAPPC5 RPS2 C5AR1 CEP57 ZNF385B DIP2B CAAP1 GABRB3 PLEKHA1 DLL1 ZNF263 ARGLU1 SRGAP1 MSH4 SYN3 CSTPP1 CNTN4 RBM48 ELMOD3 SLC38A1 IFI27 IQCJ-SCHIP1 RFTN2 NELL2 LDLRAD3 ZC3H13 USP31 HCN1 RNF111 PCBP1 TMPRSS5 TTC9C ERRFI1 AFG2B AURKC TCAIM LZTS3 PRPF38B ZNF804A LRRFIP2 PIM3 TLR7 PWWP2A NELL1 KEAP1 STARD10 AP4E1 SMC3 TENM3 ATP8A2 ST8SIA1 RBFOX3 SMYD4 USF1 PKD2L2 KCNB2 ZIC2 LEAP2 NFIB CTNND2 ADGRL3 MYL11 MLKL CEP112 H2AC6 RBM22 SORBS2 TRIM47 TRMT13 SH2B2 TKT RECQL4 KCNIP4 ATP11C GABPB1 LMTK3 RYR3 KCNQ3 OSBP2 KIAA0930 MSANTD2 TRABD UST ATL1 RPS16 OSBPL6 CRACDL LYPD1 SUN2 CPM KANK1 CDH9 AKAP19 PGBD2 PRPF31 FPGS DPP9 CHRM3 CACNA1B ERBIN NEK10 SNTG1 GRTP1 H2BC5 PIDD1 CEP97

Column: 41467_2022_35388_MOESM10_ESM.xlsx-Venn_OL-Unnamed_1
Caption: anatomic regions is shown in Venn diagrams for OLs (Fig. 6a and Supplementary Data **8**)  Supplementary Dataset 8
Genes (965): ACKR4 HOOK3 LRP2BP SEC22A CIC POLA1 NCS1 EPHB2 RASGRF1 DPYD DYNLT5 SIDT2 IGIP WDFY1 PLEKHA8 CCNK SPAG9 SCRN1 FBXO25 MCM7 DYRK2 SEC31B CELSR2 MT1H UHRF1 HSD3B7 RASA4 GNG12 AIFM3 ANXA2 EIF4G1 RASA3 APTX GARRE1 MMS22L WWOX TTBK1 HGS HGF CENPF MBNL2 LMBR1 CSPP1 LRSAM1 CCDC6 KATNAL2 UBXN10 HK2 SHROOM1 HK1 RXRA EMC10 CCK CAMTA1 GDF10 POLQ TSC22D1 SHISA7 NT5DC3 SYT1 CLTC NAP1L4 PDZRN4 PXDC1 BRPF3 DCLK2 GNAS SRGAP2C MTSS2 UBASH3B DDX17 ZNF638 RNF141 RNF11 SH3BGR ARHGAP22 CFAP276 ALDH8A1 MECP2 SPATS2 CCL2 CBX7 ZBTB4 KIF9 MEF2D FAM168A CTSB NOL4L NFIC MYO9B JAM3 LRAT RARRES2 DYM KCNJ14 PKNOX2 FAM181A KIDINS220 NBPF19 MRAS AIDA RADX IRAK1BP1 EZH1 VWA8 MTOR GPR135 FAM53B SERPINF1 RAD9A ZNF697 DGKD BTBD9 KAT7 NSMF PTPRE IWS1 S1PR1 ALDOC EPB41L1 RFC5 TAOK1 BOC TPPP CCNI ARRB2 SLC1A2 CFAP44 EP400 CHN2 NPIPB4 ZFP91 PLEKHA2 MAP2 DNAH7 TSPAN9 CITED1 IFT88 ACP6 ZNF407 PLD6 BCAS3 CTTNBP2NL COPG2 ANKS1B DIAPH3 RAB29 MEF2A SPPL3 LRRIQ1 INTS10 EHD2 BACE2 HERC3 VPS8 NCAPH2 RNASEH2A TLCD3A DICER1 PLP2 NRDC ZFAND6 LNPEP SHKBP1 PLCH2 BHLHE40 SPON1 SMG9 OSBPL3 DPYSL3 VEGFA MPPED1 DOCK9 HDAC5 OPTN MAEA STAG2 S100A10 RFC3 MARF1 RASAL2 ZNF521 CLSTN1 CANT1 KATNIP NMUR2 RILPL1 ZNF664 MORN5 ARC PHACTR3 HCFC1 FRMPD2 ZNF516 TYW1 NFATC4 CNTNAP4 TRPC4AP AKAP8L CALHM2 STK17B NCOR2 TSHR TNR PLPP1 PLSCR4 PHKA1 FBXO6 TMEM65 LONP2 TSPAN5 SLC22A4 COLEC12 MAPK1IP1L MORC2 CDKN1A CTNNBL1 FGF2 NDFIP1 BCR NAP1L1 USP7 ATXN2 SLC8A1 HVCN1 BAZ2A NAV1 KLHL25 PAK5 PTH1R LIN54 TLE2 LRBA NDUFS1 TCF20 PLCG1 SHANK1 TIMP2 ABCC1 ULK1 PRXL2A TRNAU1AP ROPN1L OTUD4 IL6ST ANKH VAMP5 PALLD RRAD NPIPB11 SRPK3 LCN12 GINS1 ADCYAP1R1 CUX1 AP2A2 B4GALT5 LDLR DRC3 CPAP CTDP1 ZC3H6 EYA3 PLCD1 SRRT TRAPPC12 AKR1C2 C1R PJA2 CFAP53 DYDC2 RAB40C PHF14 ASXL1 PKDCC ZNF532 MSX1 PGM5 PDE4D ARSB DCAF6 CSNK1G1 PPP1R9A WASHC4 OSMR ASXL2 STAT3 ASPH TYW1B NTSR2 TMEM17 WFIKKN1 SLC9A9 NTRK2 MBD5 BMERB1 LRRC37A2 UBE2D2 ANKIB1 NR2F1 MBOAT7 GRIK4 MYBL1 MMS19 LCNL1 STAT5A ELOVL7 LIMK2 AP2A1 MBD3 PPIC TUBB2B STH OLFML2B FER EXOC4 PPP1R3B HAP1 SNAI1 LMNB1 BMPR2 CCDC144A PLEKHA4 RASGEF1C TCP11L2 FSTL5 GDI1 GNB1 ITGA2 PPP1R3C SDCCAG8 CA8 CNNM2 INPP4A RERE RBM14 SLC35F1 PREX1 ARHGAP39 TPCN1 NIBAN2 SCAI SPATA20 SLC38A3 EIF5A2 MYCBP XRCC2 CFAP43 GASK1B DLEU7 GPI UNK GRIA4 RBM5 AACS SH2D3A MRO BRCA1 GSDMD KDM4C TPST1 NFE2L1 CPSF6 NEGR1 CHSY1 FGFR1OP2 CATSPER2 KPNA5 ST7 UCKL1 HILPDA PAN3 HPCAL1 HDLBP CRB1 PLCH1 SMAD9 FKBP15 CRTC1 ABLIM3 DCUN1D2 CHST3 KLHL36 DHRS3 TTC28 TJP2 CLSPN KANTR C4A ENTPD2 ZSWIM4 NAE1 TANC2 ARHGEF17 MAPRE2 CDK2 CARTPT LRRC37A3 HSD17B7 RSPH3 AGTPBP1 ANKRD2 NKTR HIVEP2 ARHGEF28 CD24 TIMP3 SCARA3 EXOC2 MLLT10 PAPLN GAB1 SLC7A5 NBPF26 NR3C2 LPP ARMC2 TFAP2E CAPS NPRL3 SLC23A2 EPB41L4B DAZAP1 PPP1R12B ENPP6 CDH8 ZC3H14 SETDB1 TRDN CHAC1 RNF157 PROS1 DCTD ALDH1L1 UNC13B ZYG11B CP KCNMB4 HPRT1 MICAL3 LDLRAP1 POU2AF3 SNAP29 SESN3 DCUN1D4 GAPVD1 ZSWIM6 CITED2 OGFR PAIP2 EHBP1L1 AKR1C1 ZDHHC20 DYRK3 ANXA4 BCAR1 KANK2 SNRNP70 TLE3 MAPK1 TAB2 FZD7 FNTB RAB34 SIK1 FTCD SEC24B PER3 CCDC18 DSE MAP3K15 PLXNA1 POLA2 ZNF275 SAMD4A RPRD2 PCDHA4 WDR44 KIF5C UBE2R2 PEG10 ZDHHC14 NAB2 MAP3K4 SLC15A2 WNT2 PDP2 APOL6 HABP4 BBOX1 FOSL2 MARCKS MCC GDPD2 SCAPER DDX42 BAIAP3 HACE1 NOTCH2 SLC16A7 GAREM1 HMGCR SIPA1L2 CERT1 WWC3 ADCY10 PLEKHA6 NUCKS1 ITSN1 GRIK3 DMPK RTN3 TRIM69 OGFOD1 CCDC66 HP TUT4 GLRX NPIPB15 CD109 SMARCA1 PTPRS ASTN1 SMARCAL1 ACER3 NPIPB5 NTRK3 MROH7 RCC1L DCAF17 MPRIP ZDHHC13 LURAP1L MICU2 GARIN2 ZMYND10 NADK2 PHACTR1 ASCL1 DUSP22 MEF2C LPIN1 ARL5A BNIPL PKP4 SPOCK1 NPIPB13 UBE3C CCNF RPP14 ECHDC2 SRGAP2 HMGA1 CFAP46 UBXN2A ACADL FAM169A POGZ BMP7 CORO1C SGO2 ADAM17 NIPSNAP2 RUNX2 STXBP1 NALCN CBFA2T2 SPIRE2 ELL2 EYA2 PRR12 CMYA5 PDXK BLTP3A MAP3K3 WDR70 SLC7A9 CLN6 TBC1D14 CLCN6 SPHK2 PTTG1 EPHX1 TNFRSF1A RORB NLRC5 PFKP NT5C2 CAMK2G PITPNA CHMP6 LTBP3 DOCK10 ILF3 GARNL3 PRNP DCAF4 ITGA8 SYT17 CCNI2 PPA2 SLC38A10 DLGAP4 NOM1 TMEM81 ZNF704 SSBP2 KIF3C RNF115 PGM2L1 PLXND1 SUPT3H LNX2 ACO1 AKAP13 SMCR8 LRRTM2 KCNB1 IGSF1 ARRB1 TMEM132C TFDP2 JMJD1C PPP4R4 ROCK2 ADM PLCD3 VAC14 ENGASE CASK HES1 ZNF724 TP53INP1 SYDE2 CORO2A PPARA RANBP3L ZNF782 NR2E1 RGMA SND1 ANKZF1 PIGM PHF10 GALNT2 LYPLAL1 ART3 MYOM1 B4GALNT4 PTPRB TET2 CYLD PTPRK CEP152 MSTO1 SRPX ACOT13 ATXN1 IL17D HBS1L FIG4 RPL17 NBPF14 NSUN6 MYO15A STX12 GDPD1 ITFG1 CFAP90 RGMB STK11 CLDN12 HYPK DMTF1 ZWILCH FBXL20 DPP6 TMIE SMC4 MASP1 MXD1 GTF2IRD2B FBRSL1 HECTD1 CNN3 BRSK2 POLK NFIX PTPRZ1 CSGALNACT2 PTGR1 ACVR2B NEDD4 RBFOX2 BTBD17 SLC25A20 ZHX1 ANTXR1 TSNARE1 SOD2 ITGA7 SOX4 MAP3K13 RFX1 GSE1 RGPD8 STK10 TTC7A UBE2H C2CD2 PGGHG FAT1 SPHK1 CUL4A ATXN3 NPIPB3 ZNF331 PPP2R5C GNPDA2 IL1RAP MINK1 SMTN FANCA CLXN RRAGC DRC1 PTPRA DUSP4 ZBED4 LRMDA MVB12B WWC1 YOD1 RAB11FIP3 ADCY8 SMG5 CFAP300 SUV39H1 LRRC40 NNMT ACBD7 ANKRD36 VPS41 KIZ HPR SMAD2 LENG8 RGS12 UPF1 IER5 GALNT14 COL21A1 MAOB SDK2 CCN1 TOM1L1 PILRB CIMAP3 YPEL2 NDRG3 ELN TGFBI TBCK USP20 UBTF TAF15 PTPRF VCAN ZBTB18 ANKRD36B PSMG4 RTN4 VPS13B FSTL1 PDLIM4 ARFGEF2 ATP8A1 MAGI1 NR3C1 RGS16 FBXW7 ANP32A PIP5K1A PSD2 DGKZ ARMH4 NR4A3 BUB3 RSPH9 FOXP4 MICAL1 ALK SNX29 DYNLRB2 CPNE8 VRK1 LAMB2 PCSK6 FAS AMOT EIF2AK4 ARL8B ARHGEF26 RND2 AMOTL1 GRAMD1C POLE ADRA1A ANKRD42 RREB1 RFX7 RFX4 PLSCR1 STK3 IPO11 RUFY2 TRIB1 EIF3A CRLF1 PRMT2IP ITGA1 OSBPL9 ZNF518B TAF1 WDTC1 UBE2E1 VCL SYCP2 FAF1 FRMPD3 N4BP2L1 RARA KIAA1328 DAB1 SNX19 PLIN3 PPP2R2D F3 FGFR3 BCL11A NR2F2 MAP2K5 SLC39A12 GAS6 CD99 SLC24A1 CNTN2 MON2 TNS1 ZNRF2 CHST11 TGFBR3 PRRX1 RASGRF2 DNMT3A CDKAL1 ODAD3 PYGM YAP1 PCBP2 RBPMS EPHA10 BGN ERO1B ALG2 AK4 FAM234A CERK MAN1C1 PIM1 TOGARAM2 LIMS1 SOBP RGL1 SLC35E3 SPATA13 UBE2O NPIPB6 BTRC DEF8 SETBP1 PDLIM5 CEP128 DYNC1LI1 PLXNA3 ABHD4 DAAM1 RAB30 PLEKHH3 C1S MAP1B PRKAR2A KDM1B KLF12 ZNF675 GSK3B PPRC1 CECR2 CRISPLD1 KLF10 ZNF793 PDLIM2 GPR68 MNT TUB ANKRD36C USP6NL CHST1 NBPF8 GPT2 WDR59 GPM6A RICTOR STN1 EPC2 SLC16A9 RRP12 FAR1 TGIF1 FKBP3 RGR DSTYK PIEZO2 SETX LRRC37A CLEC2D RAB11FIP2 ATP9A TLK2 SLC25A29 PACS2 HM13 PBX4 ACOT7 NINL ZNF844 PPP2R5E NACC1 DCAF11 CDAN1 NMB PRKACB WDR76 FAM227A ALDH1A1 S1PR3 STAT5B VWCE ADAM9 KLF2 GLIS1 GNPTAB TRIM44 DENND1A TATDN2 DNAAF9 HAS1 RAB3GAP1 ABAT CHL1 SLC22A23 SORCS2 BABAM2 TACC1 GLS

Column: 41467_2022_35388_MOESM10_ESM.xlsx-Venn_OL-Unnamed_2
Caption: anatomic regions is shown in Venn diagrams for OLs (Fig. 6a and Supplementary Data **8**)  Supplementary Dataset 8
Genes (547): CTHRC1 KPNB1 CACNB2 GID4 TMEM87A ASAP1 PTPRN2 PRUNE2 NHERF1 CEP290 RFX3 CFAP96 MLF1 MTHFD2 NCOA2 TTC3 R3HDM1 SH3BGRL TIAM2 CTDSPL2 SCYL1 CNOT3 MGST1 CD247 PIK3CA MAPKBP1 TEX10 RABEP1 INSR RBM15 CNOT6L GCNA CSGALNACT1 VPS50 RBBP6 FOXK2 ROBO1 CTBP2 ARL17B KLHL29 ERCC6L2 STK17A ARAP2 NCAM2 BCL2L1 STXBP5L SIPA1L3 CLIP1 CADM1 BOK CSMD3 KIF1C LRFN5 PTEN KIRREL3 MAP3K5 TEAD1 SHMT1 KIF1B GMDS CDH12 NBEA MT1F NOCT DLGAP2 BRD10 CRLF3 SEC24D TENM2 SHOC1 TBX6 PDE6C NR1D1 MBNL1 CDC42BPA NDUFAF6 CLASP1 TTC17 SMAD1 BAIAP2L2 MFSD11 SETD5 DIP2C PPP2R3C KLHL3 PCSK7 SUGP2 CLK1 STK38 PSPC1 NIN FGF14 ANKRD20A1 ZFR GPC6 RPS6KA3 SFSWAP NRF1 SH3KBP1 DENND5B ZNF83 SAMHD1 ZMYND11 SLC39A14 ZHX2 VGLL4 ANKRD28 RSBN1 CC2D1A SLC36A4 THOC1 CLCN2 SLC39A11 KLRD1 MAPK8IP3 EP300 AKAP10 LCOR ERC2 CFAP92 CAPN7 AFDN GRK4 CAPN15 CLASRP APPL2 MAMLD1 PRKCA ADD1 WDR82 ENSA SFXN5 LEMD3 MYT1L ZBTB16 ELF1 FBXO28 ZNF274 ADCY5 LRRC37B SQOR LINGO1 SOX2 TCF7 WWP1 ARHGAP32 ERI3 DOCK7 ALDH7A1 CPQ CACNA2D3 HS6ST1 ADARB2 ANKDD1B CACNA1A ADNP FUT9 CDH19 REV3L LMBR1L AK3 SLC3A1 SUFU GPATCH8 CADPS HELLS SLC41A2 WDR41 CNMD DST SPACDR EARS2 RB1 WDSUB1 RIC8B SPTBN1 RORA RNF144A KDM6B ZEB1 CLDN15 CHD6 BIN1 SHPRH USP49 RELN MACF1 PFKFB3 COX19 ATAD3C DSCAM TRIP12 RLF NFASC GRIA1 ATF1 SMARCA4 NIM1K C17orf67 FBXO33 SASH1 POLN SLC25A42 NIPBL RNF130 ZBTB35 RBM12 PLCB1 MARK4 FAM20C FEM1A CXXC4 TRA2A ARHGEF10 ZBTB7C CFAP70 BMI1 GOLGA3 TAOK3 FGF12 RHOT1 CCNL1 ADIPOR2 NPIPA1 NPEPPS RAPGEF1 ACO2 TOPORS ITPK1 MAP2K3 SPAG1 DNAJC5 NEDD4L QSER1 NR1D2 CSTF3 IGSF11 CDK17 NDRG1 MED25 PPP4R2 ZFAND3 PALS1 CLEC16A ERGIC1 DNASE1 SPAG5 ZNG1A OFD1 XPR1 ATF6 CELF2 CCDC88A RNF217 SLC31A1 TPD52L1 MED13L EEF1D RAI1 PRKD3 GABPA DIXDC1 PIK3R1 ZNF791 NRIP1 CLSTN2 KAT6A PURB CHD9 PKD1 SART1 PIEZO1 ZFP36 TMCC2 JUN NCAPD3 CAPZB ADGRB3 ZC3H18 AGAP3 CLN3 DEAF1 TMOD3 STRBP SLC7A1 NUP210L CHD4 ARFGEF3 ZNG1E BRD4 PHF21A FBXO42 PPTC7 ANKRD26 DIAPH1 TBC1D22A LARGE1 CCDC30 TANGO6 SF3B1 SESN2 RUFY1 NFYA LRRC1 MAP4K5 DCDC1 CCDC126 ANAPC10 ZBTB7A RABGAP1 NPIPB12 PLEKHA5 CDK19 SPATS2L CERS6 NSD3 RNF149 KDM2A RANBP9 NCOA7 CLIP2 CFAP251 HMBOX1 BAZ1A ZNF33A ZBTB1 IL12RB2 ME2 NAALAD2 RAPGEF2 CACNA1D PTPRG STXBP5 FAM117B EPHA6 MICU1 ARID5A ELF2 FNBP4 SSH2 NFKB2 GGCX CERS4 MCM8 TARS3 RAB23 VTI1A TNRC6C PPP2R2A ABI2 BMPR1A CCAR1 EMX2 RAB13 SCN8A SYNE2 SKI DLGAP1 ARL15 VARS2 ROCK1 GRIP1 KMT5B TXNL4B KIAA1958 PACS1 HNRNPLL CAMK1D IL3RA TMEM243 KRI1 TRIP11 DCAF7 ZNF706 SERPINF2 CBLN2 N4BP2L2 MEIS2 STAG1 KHDRBS2 GPBP1L1 ELAPOR1 FLCN AGO3 IKBKB USP32 WDFY3 CCDC125 ROBO2 HP1BP3 FYN CEMIP2 UBR5 ARFGEF1 PABPC1 TOP6BL TNFSF13B DYNC1H1 CNTN1 CCNL2 TBCD INTS3 BRWD1 PPFIBP2 IGF2R DIDO1 UBL3 UBN2 ATP11A ATRNL1 ARHGAP35 CDH20 FAM13A ZC3H7A NCOA5 AUH IPO9 BAZ2B PPP1R12A MTMR2 SRPK1 ETNPPL PSIP1 NEXN PELI1 MYO9A GRK5 RNF24 ATAD5 DDIT4 METTL21A ARL17A FAM193B ARID1B PYGL INTS6 FOXP1 ACAP2 NF1 SOAT1 HIP1 PEAK1 CENPC ADCY9 GOLM2 CNTNAP5 SCAF8 LCORL ARHGEF7 KDM4B FNDC3B RBM6 ASCC1 NFE2L3 SBF2 ZXDC PCSK5 KCTD16 RCC1 ADD3 SDC2 SS18L1 NCOA1 SUZ12 TANC1 TMEM120B SNTA1 TBC1D5 CUL1 KIAA0232 EFCAB13 OPCML PRKD1 WNK1 TAF4 ZNF202 BRCA2 NSMCE2 CRTAC1 MFAP3L KDM3A SEM1 LRRC39 MAGI3 FAM222B NALF1 DRC8 TRIO LIFR SNTB2 CCSER1 MLH1 TOM1 TNRC6B HDAC7 NBDY TOM1L2 FRYL FMN2 NSD1 KLHL22 KMT2D ADAM32 TNKS GOLPH3 FTO POU3F3 AHDC1 ZCCHC8 SLMAP TTC1 WDR7 PCNX1 AMER2 PLEKHF2 PTCH2 MCU SNX16 CPOX ATXN7 PPP1R42 DGKI ITGA10 PHF21B ZNF292 AVL9 ELAVL3 FAM120A RAB40B ZBTB21 BICD1 ARID4B EIF4EBP2 ARID2 NUP98 KMT2C SPTAN1 NAV3 TAX1BP1 TFR2 CDC27 KCNMA1 MAVS NMT2 ZNF207 NAPA ADAM10
